Gene lists read by software from the paper's tables and supplementary files (Rummagene). Names were converted to human gene symbols, whatever the organism studied; row order is not kept.

Genes (6): PCSK6, YOD1, PSMD4, PPP1R12A, RNF5, CTNNBIP1
Column: HUMU-2026-3845963-s006.xlsx-Supplementary_Table_S16-Supplementary_Table_S16_Differential_expression_analysis_of_SMR-prioritized_genes_in_the_independent_GC_dataset_GSE118916

Paper: PMC13714348 (part 3 of 3)
